Paper: PMC13536870
Gene lists read by software from the paper's tables and supplementary files (Rummagene). Names were converted to human gene symbols, whatever the organism studied; row order is not kept.

Column: v1.xml-Table_2-Target
Genes (7): CD22 CD274 CD63 EGFR ERBB2 FOLH1 SDC1
